Paper: PMC9718398 (part 2 of 9)
Gene lists read by software from the paper's tables and supplementary files (Rummagene). Names were converted to human gene symbols, whatever the organism studied; row order is not kept.

Column: pgen.1010495.s006.xlsx-RAD51C_BioID-PreyGene
Genes (2330): AAAS, AACS, AAR2, AARS1, AARS2, AASDHPPT, AASS, AATF, ABCB1, ABCB10, ABCB7, ABCD3, ABCE1, ABCF1, ABCF2, ACAA2, ACACA, ACACB, ACAD9, ACADSB, ACAT1, ACAT2, ACBD3, ACIN1, ACLY, ACO2, ACOT2, ACOT7, ACOT8, ACOT9, ACP1, ACSF3, ACSL3, ACSL4, ACTN4, ACTR1A, ACTR2, ACTR3, ADAM7, ADAR, ADD1, ADD3, ADGRE5, ADNP, ADRM1, ADSL, AFDN, AFF4, AFG2A, AFG3L2, AGFG1, AGK, AGPAT1, AGPS, AHCTF1, AHCY, AHCYL2, AHNAK, AHSA1, AIFM1, AIMP1, AIMP2, AIP, AK1, AK2, AKAP1, AKAP12, AKAP8, AKAP8L, AKT1, AKT2, ALDH18A1, ALDH2, ALDH3A1, ALDH3A2, ALDH4A1, ALDOA, ALDOC, ALG1, ALG13, ALG5, ALYREF, AMER1, AMFR, AMY2B, ANAPC1, ANAPC4, ANAPC5, ANAPC7, ANGEL2, ANKRD11, ANP32B, ANP32E, ANXA1, ANXA11, ANXA2, ANXA4, ANXA5, ANXA6, ANXA7, AP1B1, AP1G1, AP1M1, AP1S1, AP2A1, AP2A2, AP2B1, AP2M1, AP3B1, AP3D1, AP3M1, AP3S1, APBB1, APEX1, API5, APLP1, AQR, ARAF, ARCN1, ARF1, ARF4, ARF5, ARF6, ARFGAP1, ARFGEF1, ARG1, ARHGDIA, ARHGEF2, ARID1A, ARID1B, ARID3A, ARID3B, ARID4B, ARID5B, ARL1, ARL6IP4, ARL6IP5, ARNT, ASCC3, ASNS, ASPH, ASS1, ATAD1, ATAD2, ATAD2B, ATAD3A, ATAD3B, ATAD3C, ATAD5, ATG7, ATG9A, ATIC, ATL1, ATP1A1, ATP1A3, ATP1B3, ATP2A2, ATP2A3, ATP2B1, ATP2B4, ATP5F1C, ATP5MF-PTCD1, ATP5MG, ATP5MK, ATP5PB, ATP5PD, ATP5PO, ATP6AP2, ATP6V1A, ATP6V1B2, ATP6V1C1, ATP6V1H, ATRX, ATXN10, ATXN2, AUP1, AURKB, AZGP1, B3GAT3, BABAM2, BAG2, BANF1, BAP1, BASP1, BAZ1A, BAZ1B, BAZ2A, BBX, BCAS2, BCCIP, BCKDHA, BCL11A, BCL11B, BCLAF1, BCOR, BCORL1, BEX3, BID, BLM, BLMH, BLVRA, BLVRB, BMS1, BOD1L1, BOP1, BPTF, BRCA1, BRCA2, BRD2, BRD4, BRD7, BRIP1, BRIX1, BRMS1L, BRPF1, BSG, BTAF1, BTF3, BUB3, BUD31, BYSL, C11orf58, C17orf75, C19orf47, C1QBP, C1orf35, C1orf52, C6orf120, CACNA1D, CACNG6, CACTIN, CACYBP, CAD, CALML5, CALR, CALU, CAMK2B, CAMK2D, CAND1, CANX, CAP1, CAPN1, CAPN2, CARD10, CARHSP1, CARS1, CASP14, CASP8, CASP8AP2, CASZ1, CAT, CBS, CBX1, CBX2, CBX3, CBX5, CBX8, CCAR1, CCAR2, CCDC137, CCDC47, CCDC86, CCNH, CCNK, CCNL2, CCNT1, CCT2, CCT3, CCT4, CCT5, CCT6A, CCT7, CCT8, CD2BP2, CDC16, CDC23, CDC27, CDC37, CDC40, CDC42, CDC42BPB, CDC5L, CDC7, CDC73, CDCA2, CDCA8, CDH20, CDIPT, CDK1, CDK11A, CDK12, CDK13, CDK2, CDK4, CDK5, CDK5RAP1, CDK9, CDKN2AIP, CDKN2B, CDS2, CDSN, CDYL, CEBPZ, CENPC, CENPV, CEP170, CETN2, CFAP20, CFDP1, CFL2, CHAF1A, CHAF1B, CHAMP1, CHCHD2, CHD1, CHD2, CHD3, CHD4, CHD7, CHD8, CHEK1, CHERP, CHGB, CHMP4B, CHMP7, CHORDC1, CHTF18, CHTOP, CIAPIN1, CIC, CIRBP, CIZ1, CKAP4, CKAP5, CKB, CKMT1B, CLCC1, CLIC1, CLINT1, CLK2, CLK3, CLK4, CLN6, CLPB, CLPP, CLPTM1, CLPTM1L, CLPX, CLSPN, CLTA, CMAS, CMPK1, CMTR1, CNDP2, CNIH4, CNN3, CNOT1, CNOT10, CNOT11, CNOT2, CNOT3, CNOT9, CNP, COASY, COIL, COL2A1, COLGALT1, COMMD4, COPA, COPB1, COPE, COPG1, COPG2, COPS2, COPS3, COPS4, COPS8, COPZ1, COQ8A, COQ8B, CORO1B, CORO7, COTL1, COX15, COX17, COX5A, COX5B, COX7A2, COXFA4, CPNE1, CPSF1, CPSF2, CPSF3, CPSF6, CPSF7, CPVL, CRK, CRKL, CRNKL1, CRNN, CRTAP, CS, CSDE1, CSE1L, CSK, CSNK1A1, CSNK1E, CSNK2A1, CSNK2A2, CSNK2B, CSRP2, CSTF2, CSTF3, CTBP1, CTBP2, CTCF, CTNNA1, CTNNB1, CTNNBL1, CTNND2, CTPS1, CTPS2, CTR9, CTSB, CTSZ, CTTN, CUL1, CUL2, CUL3, CUL4A, CUL4B, CUL5, CUX1, CWC15, CWC22, CWF19L2, CYB5R3, CYCS, CYFIP1, CYP51A1, DACH1, DAD1, DAP3, DARS2, DAZAP1, DBNL, DCAF7, DCLK1, DCP1A, DCPH1, DCTN1, DCXR, DDB1, DDOST, DDX1, DDX10, DDX11, DDX18, DDX19A, DDX19B, DDX20, DDX21, DDX23, DDX24, DDX27, DDX31, DDX39A, DDX39B, DDX3X, DDX41, DDX42, DDX46, DDX47, DDX49, DDX50, DDX51, DDX52, DDX54, DDX55, DDX56, DDX6, DERL1, DERL2, DGCR8, DHCR7, DHFR, DHRS7B, DHX16, DHX29, DHX30, DHX34, DHX35, DHX37, DHX38, DHX40, DHX57, DHX8, DIABLO, DIAPH1, DIDO1, DIMT1, DIS3, DKC1, DLAT, DLD, DLL4, DLST, DMAP1, DNAAF5, DNAJA1, DNAJA2, DNAJA3, DNAJC10, DNAJC11, DNAJC13, DNAJC2, DNAJC21, DNAJC8, DNM1L, DNM2, DNMT1, DNMT3A, DNTTIP2, DOLPP1, DPM1, DPM3, DPY30, DPYSL2, DRG1, DRG2, DROSHA, DSC1, DSC2, DSC3, DSG1, DSP, DST, DSTN, DTD1, DUS3L, DUT, DVL2, DVL3, DYM, DYNC1H1, DYNC1I2, DYNC1LI1, DYNC1LI2, DYNLL1, DYNLRB1, DYNLT1, E2F6, EARS2, EBNA1BP2, EBP, ECD, ECH1, ECPAS, EDC3, EDC4, EED, EEF1A2, EEF1E1, EEF2, EFL1, EFTUD2, EGLN1, EHD4, EHMT1, EHMT2, EIF1AY, EIF2AK2, EIF2B3, EIF2B4, EIF2D, EIF2S2, EIF2S3, EIF3A, EIF3B, EIF3C, EIF3D, EIF3E, EIF3F, EIF3G, EIF3H, EIF3I, EIF3L, EIF3M, EIF4A1, EIF4A2, EIF4A3, EIF4E, EIF4E2, EIF4G1, EIF4G2, EIF4H, EIF5, EIF5A, EIF5B, EIF6, ELAC2, ELAVL1, ELF2, ELL, ELMOD2, ELOA, ELOB, ELOC, ELOVL1, ELOVL2, ELP1, ELP3, EMC1, EMC2, EMC3, EMC7, EMD, EMG1, EMSY, ENAH, ENO1, ENOPH1, ENSA, ENY2, EP400, EPB41, EPB41L2, EPB41L3, EPHA2, EPPK1, EPRS1, ERAP2, ERBIN, ERCC3, ERCC4, ERGIC3, ERH, ERLIN1, ERLIN2, ERO1A, ERP29, ESCO2, ESF1, ESRRA, ESS2, ESYT1, ESYT2, ETF1, ETFA, ETFB, EWSR1, EXOC1, EXOC2, EXOC4, EXOSC1, EXOSC10, EXOSC2, EXOSC3, EXOSC4, EXOSC6, EXOSC7, EXOSC8, EXOSC9, EZR, FABP5, FAF2, FAM120A, FAM169A, FAM50A, FANCA, FANCD2, FANCI, FAR1, FARP1, FARSA, FARSB, FASN, FASTKD2, FASTKD4, FASTKD5, FAU, FBL, FBN3, FDPS, FDXR, FEN1, FH, FHL1, FIP1L1, FIRRM, FIS1, FKBP3, FKBP4, FLAD1, FLII, FLNB, FLOT1, FLOT2, FMR1, FNBP4, FNDC4, FOXC1, FOXK2, FRYL, FTSJ3, FUBP1, FUBP3, FUS, FXR1, FXR2, G3BP1, G6PD, GABPA, GAK, GALK1, GANAB, GAPDH, GAR1, GART, GATAD2A, GATAD2B, GATB, GATD3, GBF1, GCLM, GCN1, GDI2, GEMIN4, GEMIN5, GEMIN7, GET4, GFM1, GFM2, GFPT1, GIGYF2, GK, GLMN, GLO1, GLOD4, GLRX5, GLS, GLUD1, GLYR1, GMPPA, GMPS, GNA11, GNA13, GNAI1, GNAI2, GNAI3, GNAS, GNB4, GNL2, GNL3, GNPAT, GOLPH3, GPATCH1, GPATCH4, GPATCH8, GPHRA, GPI, GPS1, GRSF1, GRWD1, GSE1, GSK3A, GSK3B, GSTK1, GTF2A1, GTF2A2, GTF2E2, GTF2F1, GTF2F2, GTF2H1, GTF2H4, GTF2I, GTF3C1, GTF3C2, GTF3C3, GTF3C4, GTF3C5, GTPBP1, GTPBP4, GTSE1, GYS1, H1-0, H1-3, H1-6, H2AC19, H2AC6, H2AC8, H2AX, H2AZ1, H2BC13, H2BC26, H3-3A, H3C7, H4C11, HACD3, HACL2, HADH, HADHA, HADHB, HARS1, HARS2, HASPIN, HAT1, HAUS3, HAUS5, HAX1, HBS1L, HCFC1, HDAC1, HDAC2, HDGFL2, HDHD5, HDLBP, HEATR1, HEATR3, HEATR5B, HECTD1, HECTD3, HELLS, HEXA, HEXIM1, HIP1R, HIRA, HIRIP3, HIVEP1, HK1, HLA-A, HLA-B, HLCS, HLTF, HM13, HMBS, HMG20A, HMGA1, HMGA2, HMGB1, HMGB2, HMGCS1, HMGN1, HMGN2, HMGN3, HMGXB4, HNRNPA1L2, HNRNPDL, HNRNPF, HNRNPH3, HNRNPLL, HNRNPUL1, HNRNPUL2, HOXA13, HOXA5, HOXD13, HP1BP3, HPRT1, HSD17B10, HSD17B12, HSD17B4, HSDL2, HSP90B1, HSPA14, HSPA4, HSPA4L, HSPB1, HSPE1, HSPH1, HTATSF1, HUWE1, HYOU1, IARS1, IARS2, ICE1, IDE, IDH2, IDH3B, IER3IP1, IFIT5, IGBP1, IGF2BP2, IGF2BP3, IK, IKZF1, ILK, IMMT, IMPA2, INA, INF2, INO80, INTS1, INTS12, INTS2, INTS3, INTS4, INTS7, INTS9, IPO11, IPO4, IPO5, IPO7, IPO8, IPO9, IQGAP1, IQGAP2, IRAK1, IRF2BP1, IRF2BP2, IRS4, ISOC2, ISY1, ITPA, ITPR2, ITPR3, IVL, JADE3, JAKMIP3, JMJD1C, JPT1, JPT2, JUP, KAT7, KAT8, KCMF1, KDELR1, KDM1A, KDM2B, KDM3B, KDM6A, KHDRBS1, KHSRP, KIAA1143, KIF14, KIF1A, KIF20A, KIF20B, KIF22, KIF23, KIF2A, KIF2C, KIF4A, KIF5B, KIFBP, KIFC1, KLHL41, KMT2A, KMT2B, KMT2C, KMT2D, KNL1, KNOP1, KPNA1, KPNA2, KPNA3, KPNA4, KPNA6, KPNB1, KPRP, KRI1, KRR1, KTI12, KTN1, L3MBTL2, L3MBTL3, LAMA2, LAMC1, LAP3, LARP1, LARP4, LARP7, LARS1, LARS2, LAS1L, LBR, LCLAT1, LCORL, LDHA, LDHB, LEMD3, LENG8, LEO1, LGALS3BP, LGALS7B, LGMN, LIG1, LIG3, LIMA1, LIN54, LLPH, LMAN1, LMAN2, LMBRD2, LMF2, LMNA, LMNB1, LMNB2, LMO2, LMO7, LONP1, LPCAT1, LPCAT2, LRBA, LRP1B, LRPAP1, LRPPRC, LRRC1, LRRC40, LRRC41, LRRC47, LRRC59, LRWD1, LSM12, LSM2, LSM4, LSM8, LTN1, LTV1, LUC7L2, LUC7L3, LUZP1, LYAR, LYPLA2, LYZ, MACF1, MACROH2A1, MAGED2, MAGOH, MAGT1, MAIP1, MAK16, MAP1B, MAP2K1, MAP2K2, MAP2K3, MAP2K7, MAP4, MAP4K4, MAP7D3, MAPRE1, MAPRE2, MARCKS, MARCKSL1, MARK3, MASTL, MAT2A, MATR3, MAZ, MBD2, MBD3, MBOAT7, MCCC1, MCCC2, MCM10, MCM2, MCM3, MCM4, MCM5, MCM6, MCM7, MCMBP, MCTS1, MCU, MDC1, MDH2, MDN1, MECP2, MED1, MED14, MED24, MELK, MEN1, MEPCE, METAP2, METTL13, METTL2B, MFAP1, MFN2, MGA, MGST1, MICOS13, MIER1, MINK1, MKI67, MKRN2, MLEC, MLF2, MLH1, MMS19, MMS22L, MOGS, MON2, MORC2, MORC3, MORC4, MOV10, MOXD1, MPC1, MPC2, MPDU1, MPHOSPH10, MPHOSPH8, MPV17, MRE11, MRGBP, MRPL12, MRPL13, MRPL16, MRPL21, MRPL22, MRPL23, MRPL24, MRPL27, MRPL28, MRPL37, MRPL38, MRPL39, MRPL41, MRPL45, MRPL47, MRPL48, MRPL50, MRPL53, MRPS14, MRPS15, MRPS16, MRPS18B, MRPS2, MRPS21, MRPS22, MRPS24, MRPS25, MRPS27, MRPS30, MRPS31, MRPS34, MRPS35, MRPS5, MRTFB, MRTO4, MSANTD2, MSH2, MSH3, MSH6, MSI1, MSL1, MSL3, MSMO1, MSN, MSTO1, MT-ATP6, MT-CO2, MT-ND1, MTA1, MTA2, MTA3, MTDH, MTFP1, MTHFD1, MTHFD1L, MTO1, MTOR, MTPAP, MTPN, MTREX, MTX1, MUCL1, MYBBP1A, MYBL2, MYCBP2, MYEF2, MYL12B, MYO1B, MYO1D, MYO6, NAA10, NAA15, NAA25, NAA50, NACA, NACC1, NAF1, NAMPT, NAP1L1, NAP1L4, NARS1, NASP, NAT10, NBAS, NBN, NCAPD2, NCAPD3, NCAPG, NCAPG2, NCAPH, NCBP1, NCBP2, NCBP3, NCKAP1, NCLN, NCOA5, NCOA6, NCOR1, NCOR2, NDC1, NDRG1, NDUFA10, NDUFA13, NDUFA5, NDUFA6, NDUFA8, NDUFA9, NDUFB10, NDUFS1, NDUFS3, NDUFS8, NEDD4L, NEDD8, NEFL, NEK7, NEK9, NELFA, NELFB, NELFE, NF1, NFIA, NFIC, NFRKB, NFS1, NIFK, NIP7, NIPBL, NIPSNAP1, NIPSNAP2, NISCH, NKAP, NKRF, NLE1, NMD3, NME1-NME2, NMT1, NNT, NOC2L, NOC3L, NOC4L, NOL10, NOL11, NOL6, NOL7, NOL8, NOL9, NOLC1, NOM1, NOMO2, NOP14, NOP2, NOP53, NOP56, NOP58, NOPCHAP1, NPAT, NPC1, NPEPPS, NPM3, NR2C1, NR2C2, NR2F2, NSD1, NSD2, NSD3, NSDHL, NSF, NSFL1C, NSRP1, NSUN2, NT5C2, NT5DC2, NTMT1, NUBP2, NUBPL, NUCKS1, NUDC, NUDT19, NUDT2, NUDT21, NUFIP2, NUMA1, NUP107, NUP133, NUP153, NUP155, NUP160, NUP188, NUP205, NUP210, NUP214, NUP50, NUP62, NUP85, NUP93, NUP98, NVL, NXF1, OAT, OCRL, OGA, OGDH, OGFR, OGT, OLA1, OPA1, ORC2, ORC3, ORC5, OSBPL8, OSBPL9, OSGEP, OTUB1, OXA1L, OXCT1, OXSR1, P3H1, P4HA1, P4HA2, P4HB, PA2G4, PABPN1, PAF1, PAFAH1B2, PAICS, PAK4, PALB2, PALD1, PAPOLA, PAPSS2, PARK7, PARN, PARP2, PATL1, PAXBP1, PAXIP1, PBRM1, PC, PCBP1, PCBP2, PCCA, PCCB, PCF11, PCID2, PCMT1, PCNA, PCNP, PDAP1, PDCD11, PDCD4, PDCD5, PDCD6, PDCD6IP, PDHA1, PDHX, PDIA3, PDIA4, PDIA6, PDK1, PDK3, PDPK1, PDS5A, PDS5B, PEF1, PEG10, PELO, PELP1, PES1, PFAS, PFDN2, PFKL, PFKM, PFKP, PFN1, PFN2, PGAM1, PGAM5, PGD, PGK1, PGRMC1, PHAX, PHB1, PHB2, PHC3, PHF10, PHF14, PHF2, PHF21A, PHF3, PHF5A, PHF6, PHF8, PHGDH, PHIP, PHRF1, PI4KA, PIAS4, PIGK, PIGS, PIGT, PIGU, PIK3R4, PIP4K2C, PITX1, PKM, PKN1, PKN2, PKP1, PKP2, PKP4, PLCE1, PLD3, PLEC, PLK1, PLOD1, PLPBP, PLRG1, PLS3, PLXNB2, PML, PMPCA, PMPCB, PMS1, PNISR, PNKP, PNN, PNO1, PNP, POGZ, POLA1, POLA2, POLD1, POLD3, POLDIP3, POLE, POLE2, POLR1A, POLR1B, POLR1C, POLR2A, POLR2B, POLR2C, POLR2E, POLR2H, POLR3A, POLRMT, POM121C, POP1, POP4, PPA1, PPAN, PPAN-P2RY11, PPHLN1, PPIA, PPIB, PPIE, PPIF, PPIH, PPIL1, PPIL2, PPIL3, PPIL4, PPM1F, PPM1G, PPME1, PPP1CA, PPP1CC, PPP1R10, PPP1R2, PPP2CA, PPP2R1A, PPP2R2A, PPP4C, PPP4R2, PPP4R3A, PPP6C, PQBP1, PRCC, PRCP, PRDX2, PRDX3, PRDX6, PREP, PRH1, PRIM1, PRKAA2, PRKACA, PRKAG1, PRKAR1A, PRKAR2B, PRKCA, PRKCD, PRKCSH, PRKDC, PRKRA, PRMT1, PRORP, PRP4K, PRPF19, PRPF3, PRPF38A, PRPF38B, PRPF4, PRPF40A, PRPF6, PRPS1L1, PRPS2, PRRC2A, PRRC2B, PRUNE1, PSAT1, PSIP1, PSMA1, PSMA2, PSMA4, PSMA6, PSMA7, PSMB1, PSMC1, PSMC2, PSMC3, PSMC4, PSMC5, PSMC6, PSMD1, PSMD11, PSMD12, PSMD13, PSMD14, PSMD2, PSMD3, PSMD4, PSMD6, PSMD7, PSMD8, PSME1, PSME2, PSME3, PSME3IP1, PSPC1, PTBP1, PTBP2, PTBP3, PTCD3, PTDSS1, PTDSS2, PTGES3, PTGR3, PTMA, PTMS, PTPMT1, PTPN1, PTPN11, PTPRF, PTRH2, PUF60, PUM1, PUM3, PURA, PURB, PUS1, PUS7, PWP2, PWWP2A, PYCR2, PYGB, PYGL, PYM1, QRSL1, QSER1, RAB10, RAB11B, RAB12, RAB14, RAB18, RAB1A, RAB1B, RAB21, RAB2A, RAB2B, RAB35, RAB3B, RAB3GAP2, RAB40A, RAB5A, RAB5B, RAB5C, RAB6A, RAB7A, RAB8A, RAB9A, RABL3, RABL6, RACGAP1, RACK1, RAD21, RAD50, RAD51B, RAD51D, RAE1, RAI1, RALA, RALGAPB, RALY, RAN, RANBP1, RANBP2, RANBP3, RANGAP1, RAP1B, RAP2C, RARS1, RARS2, RAVER1, RB1, RBBP4, RBBP5, RBBP6, RBBP7, RBFOX2, RBM11, RBM12, RBM12B, RBM14, RBM15, RBM17, RBM19, RBM20, RBM25, RBM26, RBM27, RBM28, RBM3, RBM33, RBM34, RBM39, RBM4, RBM5, RBM6, RBM7, RBMX, RCC1, RCC2, RCL1, RCOR1, RDH11, RDH14, RECQL, REEP4, REEP5, REXO4, RFC1, RFC2, RFC3, RFC4, RFC5, RFK, RFTN1, RFX1, RFX5, RHEB, RHOA, RHOT2, RIF1, RING1, RINT1, RIOK2, RIOX2, RNF113A, RNF2, RNF213, RNF40, RNPS1, RO60, RPA1, RPA2, RPA3, RPAP1, RPF2, RPL14, RPL18A, RPL22, RPL24, RPL26, RPL27A, RPL28, RPL29, RPL32, RPL34, RPL35, RPL35A, RPL36A, RPL36AL, RPL37, RPL37A, RPL7L1, RPN1, RPN2, RPP14, RPP30, RPP38, RPRD1B, RPRD2, RPS10, RPS12, RPS13, RPS15, RPS17, RPS23, RPS24, RPS27, RPS27A, RPS27L, RPS29, RPS5, RPS6KA3, RPS7, RPSA, RPTOR, RRAS2, RRBP1, RREB1, RRM1, RRP1, RRP12, RRP15, RRP1B, RRP9, RRS1, RSBN1L, RSF1, RSL1D1, RSRC2, RSU1, RTCA, RTCB, RTF1, RTN4, RTRAF, RUVBL1, S100A14, S100A8, SACM1L, SAE1, SAFB, SAFB2, SALL1, SALL2, SAMHD1, SAMM50, SAP130, SAP18, SAP30BP, SAR1A, SAR1B, SARNP, SARS2, SART1, SART3, SATB1, SBNO1, SBSN, SCAF1, SCAF11, SCAF4, SCAMP3, SCCPDH, SCD, SCFD1, SCML2, SCN8A, SCO2, SCRIB, SCUBE1, SCYL2, SDC2, SDE2, SDF2, SDHA, SDR39U1, SEC11A, SEC16A, SEC22B, SEC23A, SEC23B, SEC23IP, SEC24A, SEC24B, SEC24C, SEC61A1, SEC61A2, SEC61B, SEC63, SEH1L, SELENOO, SEMA3G, SENP3, SEPTIN2, SEPTIN7, SEPTIN9, SERBP1, SERPINB1, SERPINB12, SERPINH1, SET, SETD1A, SETD2, SETD5, SETDB1, SF1, SF3A1, SF3A2, SF3A3, SF3B2, SF3B4, SF3B5, SF3B6, SFN, SFSWAP, SFXN1, SFXN2, SGO2, SGTA, SHMT2, SHROOM3, SIN3A, SIN3B, SINHCAF, SKA3, SKIC2, SKIC3, SKIC8, SKP1, SLC12A2, SLC16A1, SLC19A1, SLC1A5, SLC25A1, SLC25A10, SLC25A11, SLC25A13, SLC25A15, SLC25A17, SLC25A22, SLC25A3, SLC25A32, SLC25A4, SLC27A2, SLC27A3, SLC2A1, SLC30A5, SLC33A1, SLC35F6, SLC39A7, SLC7A5, SLFN11, SLIT2, SLK, SLU7, SLX9, SMAD4, SMARCA1, SMARCA2, SMARCA4, SMARCA5, SMARCAD1, SMARCB1, SMARCC2, SMARCD1, SMARCD2, SMARCE1, SMC1A, SMC2, SMC3, SMC4, SMCHD1, SMN2, SMNDC1, SMPD4, SMU1, SND1, SNRNP200, SNRNP40, SNRPA, SNRPA1, SNRPB2, SNRPC, SNRPD2, SNRPF, SNRPG, SNTB2, SNU13, SNW1, SNX2, SNX6, SOAT1, SOD1, SON, SP1, SP110, SP3, SPC24, SPCS3, SPDL1, SPEN, SPG7, SPNS1, SPRR3, SPTBN2, SPTLC1, SRBD1, SREK1, SRFBP1, SRM, SRP14, SRP19, SRP68, SRP72, SRP9, SRPK1, SRPK2, SRPRA, SRPRB, SRR, SRRM1, SRRM2, SRRT, SRSF1, SRSF10, SRSF11, SRSF2, SRSF3, SRSF4, SRSF5, SRSF6, SRSF7, SRSF9, SSB, SSBP1, SSR3, SSR4, SSRP1, STAG2, STAT1, STAT3, STAU1, STAU2, STEEP1, STIP1, STK26, STK33, STK4, STMN1, STOML2, STRAP, STRBP, STT3A, STT3B, STX7, STXBP2, STXBP3, SUB1, SUCLA2, SUCLG1, SUCLG2, SUDS3, SUGP1, SUGP2, SULT1A1, SUMO3, SUN1, SUPT16H, SUPT4H1, SUPT5H, SUPT6H, SUPT7L, SURF4, SURF6, SUZ12, SYMPK, TAB2, TADA3, TAF1, TAF10, TAF15, TAF5L, TAF6, TAF6L, TAF7, TAF9, TAF9B, TAGLN2, TALDO1, TAMM41, TAP1, TAP2, TARDBP, TARS1, TARS2, TASOR, TASOR2, TBC1D10B, TBCA, TBCB, TBCE, TBL2, TBL3, TBPL1, TCAF1, TCERG1, TCF20, TCF25, TCOF1, TCP1, TDRD7, TECR, TELO2, TENT2, TENT4B, TET1, TEX10, TFAM, TFAP2A, TFDP1, TFIP11, TFRC, TGM3, THADA, THOC2, TIAL1, TIGAR, TIMELESS, TIMM23, TIMM23B, TIMM29, TIMM44, TIMM50, TIPRL, TJP1, TK1, TKT, TLE3, TLN1, TM9SF3, TMCO1, TMED10, TMED2, TMED7-TICAM2, TMEM165, TMEM209, TMEM214, TMEM263, TMEM33, TMEM41B, TMEM43, TMPO, TMT1A, TMTC3, TMX2, TNIK, TNPO1, TNPO3, TOE1, TOMM22, TOMM40, TOP1, TOP2A, TOP2B, TOPBP1, TOR1A, TOR1AIP1, TOR1AIP2, TOX4, TP53, TP53BP1, TP53RK, TPI1, TPM3, TPP1, TPP2, TPR, TPT1, TPX2, TRA2A, TRA2B, TRAP1, TRIM24, TRIM25, TRIM33, TRIP12, TRIP13, TRIR, TRMT1, TRMT10C, TRMT1L, TRMT6, TRPS1, TRRAP, TSC1, TSFM, TSHZ3, TSLIG3A, TSLIG3B, TSNAX, TSR1, TTC28, TTI1, TTK, TTLL12, TUBG1, TUBGCP2, TUBGCP3, TUBGCP4, TUFM, TWF1, TWF2, TXNDC5, TXNL1, TYMS, U2AF1, U2AF2, U2SURP, UAP1, UBA1, UBA2, UBA5, UBAP2L, UBE2D3, UBE2L3, UBE2N, UBE2O, UBE2S, UBE2Z, UBE3C, UBLCP1, UBN2, UBR4, UBR5, UBTF, UBXN6, UCHL1, UCK2, UFL1, UFM1, UGDH, UGGT1, UGP2, UHRF1, UIMC1, ULK3, UMPS, UNC45A, UPF1, UQCR10, UQCRC1, UQCRC2, UQCRFS1, UQCRQ, URB1, URB2, USO1, USP10, USP11, USP14, USP15, USP22, USP24, USP36, USP39, USP48, USP7, USP9X, UTP14A, UTP15, UTP18, UTP20, UTP25, UTP3, UTP4, UTP6, VAC14, VAMP7, VARS1, VASP, VBP1, VCL, VCP, VCPIP1, VDAC1, VDAC2, VDAC3, VEZF1, VIRMA, VMP1, VPS18, VPS26A, VPS26B, VPS29, VPS33A, VPS33B, VPS35, VPS45, VPS51, VPS52, VRK1, VWA8, WAC, WAPL, WARS1, WASHC4, WASHC5, WBP11, WDHD1, WDR12, WDR18, WDR3, WDR33, WDR36, WDR43, WDR5, WDR6, WDR70, WDR75, WDR82, WDR83, WIZ, WNK1, WRN, WRNIP1, WTAP, XAB2, XDH, XIAP, XPC, XPO1, XPO5, XPO7, XPOT, XRCC1, XRCC2, XRN2, YARS1, YARS2, YBX1, YBX3, YEATS2, YEATS4, YES1, YIF1B, YIPF5, YJU2, YLPM1, YME1L1, YTHDC1, YTHDC2, YTHDF1, YTHDF2, YTHDF3, YWHAB, YWHAE, YWHAG, YWHAQ, YWHAZ, YY1, YY1AP1, ZBTB10, ZBTB21, ZBTB33, ZBTB35, ZBTB5, ZBTB9, ZC3H11A, ZC3H14, ZC3H18, ZC3H4, ZC3HAV1, ZC3HC1, ZCCHC8, ZDBF2, ZEB1, ZEB2, ZFC3H1, ZFHX3, ZFP82, ZFP91, ZFR, ZG16B, ZHX3, ZKSCAN4, ZMPSTE24, ZMYM1, ZMYM2, ZMYM3, ZMYM4, ZMYND8, ZNF146, ZNF148, ZNF174, ZNF207, ZNF280C, ZNF281, ZNF318, ZNF326, ZNF362, ZNF384, ZNF451, ZNF512, ZNF512B, ZNF516, ZNF536, ZNF592, ZNF598, ZNF608, ZNF609, ZNF622, ZNF638, ZNF644, ZNF687, ZNF711, ZNF780A, ZRANB2, ZSWIM8, ZW10, ZYX, ZZEF1

Column: pgen.1010495.s006.xlsx-RAD51D_BioID-PreyGene
Genes (1553): AAAS, AASS, AATF, ABCA13, ABCB10, ABCB7, ABCD3, ABCF1, ABCF2, ACACA, ACACB, ACADSB, ACIN1, ACOT2, ACOT7, ACOT9, ACSL3, ACSL4, ACTL6A, ACTN4, ACTR1A, ACTR2, ADAM7, ADAR, ADD1, ADNP, ADRM1, AFDN, AFF4, AGGF1, AGPAT1, AGTPBP1, AHCTF1, AHNAK, AHSA1, AIFM1, AIMP1, AIMP2, AKAP1, AKAP8, AKAP8L, ALDH18A1, ALDH1B1, ALDOA, ALYREF, AMY1A, AMY2B, ANAPC1, ANAPC4, ANAPC5, ANAPC7, ANKRD11, ANLN, ANP32E, ANXA1, ANXA2, AP2M1, AP3B1, AP3D1, AP3M1, AP3S1, APBB1, API5, AQR, ARCN1, ARF1, ARF4, ARF5, ARF6, ARG1, ARHGEF2, ARHGEF3, ARID1A, ARID1B, ARID2, ARID3A, ARID3B, ARID4B, ARL1, ARL6IP4, ARPIN-AP3S2, ASCC3, ASH2L, ASS1, ATAD1, ATAD2, ATAD2B, ATAD3A, ATAD5, ATF3, ATF7IP, ATOH1, ATP1A1, ATP2A2, ATP2B1, ATP5F1C, ATP5MF-PTCD1, ATP5MG, ATP6V1H, ATRX, ATXN10, ATXN2L, AURKB, AZGP1, BABAM1, BAG2, BAP1, BAZ1A, BAZ1B, BAZ2A, BBX, BCAS2, BCCIP, BCL11A, BCL11B, BCL2L2-PABPN1, BCL9L, BCLAF1, BCOR, BCORL1, BEND3, BEX3, BIVM-ERCC5, BLM, BLMH, BLVRA, BMS1, BOD1L1, BOP1, BPTF, BRCA1, BRCA2, BRD2, BRD3, BRD4, BRD7, BRIP1, BRIX1, BRMS1L, BTAF1, BUB3, BUD13, BUD31, C11orf58, C17orf75, C19orf47, C1QBP, C1orf35, C1orf52, C6orf120, CAAP1, CACTIN, CAD, CALML3, CALML5, CAMK2D, CAND1, CANX, CARS2, CASP14, CASP8AP2, CASZ1, CAT, CBX1, CBX2, CBX3, CBX5, CCAR1, CCAR2, CCDC12, CCNK, CCNL1, CCNL2, CCNT1, CCT2, CCT3, CCT4, CCT5, CCT6A, CCT7, CCT8, CD2AP, CD2BP2, CDC16, CDC23, CDC27, CDC40, CDC5L, CDC7, CDC73, CDCA2, CDCA8, CDIPT, CDK1, CDK11A, CDK12, CDK13, CDK2, CDK5, CDK9, CDKN2AIP, CDSN, CEBPZ, CENPC, CENPT, CENPV, CEP170, CFAP20, CFDP1, CHAF1A, CHAF1B, CHAMP1, CHCHD2, CHD1, CHD3, CHD4, CHD7, CHD8, CHEK1, CHERP, CHGB, CHMP4B, CHMP5, CHTF18, CIAPIN1, CIC, CIZ1, CKAP2, CKAP5, CLINT1, CLK3, CLN6, CLPTM1L, CLSPN, CMAS, CMTR1, CNIH4, CNN3, CNOT1, COIL, COL1A1, COPA, COPB1, COPG1, COPG2, COPS4, COPS5, COQ8A, CORO1B, COX17, COXFA4, CPNE1, CPSF1, CPSF2, CPSF3, CPSF4, CPSF6, CPSF7, CPVL, CRK, CRKL, CRNKL1, CSE1L, CSNK2A1, CSNK2A2, CSNK2B, CSTA, CSTB, CSTF2, CSTPP1, CTBP2, CTCF, CTPS1, CTR9, CTSB, CTTN, CUL1, CUL4B, CUX1, CWC15, CWC22, CWC27, CXXC1, CYFIP1, CYFIP2, DAD1, DCLK1, DCTN1, DCXR, DDB1, DDOST, DDX1, DDX10, DDX11, DDX18, DDX19A, DDX20, DDX21, DDX23, DDX24, DDX27, DDX31, DDX39A, DDX39B, DDX3X, DDX41, DDX42, DDX46, DDX47, DDX50, DDX52, DDX54, DDX55, DDX56, DERL1, DERL2, DGCR8, DHCR7, DHPS, DHX16, DHX29, DHX30, DHX33, DHX38, DHX40, DHX8, DIAPH1, DIDO1, DIMT1, DIS3, DKC1, DLAT, DLD, DLGAP5, DLL4, DNAJA1, DNAJA3, DNAJB1, DNAJB6, DNAJC10, DNAJC11, DNAJC17, DNAJC8, DNM1L, DNM2, DNMT1, DNMT3A, DNTTIP2, DOLPP1, DOP1B, DOT1L, DPF2, DPM1, DPY30, DR1, DRG1, DSC1, DSC3, DSG1, DSP, DUT, DVL2, DVL3, DYNC1H1, DYNC1LI1, DYNLL1, DYNLL2, DYNLRB1, E2F6, EBNA1BP2, ECD, ECH1, ECPAS, EDA2R, EDC4, EED, EEF1A2, EEF2, EFHD1, EFTUD2, EHMT1, EHMT2, EIF2B3, EIF2S2, EIF2S3, EIF3A, EIF3B, EIF3C, EIF3D, EIF3E, EIF3F, EIF3G, EIF3I, EIF3L, EIF3M, EIF4A1, EIF4A3, EIF4G1, EIF5, EIF5A, EIF6, ELAC2, ELAVL1, ELF2, ELL, ELOA, ELOC, ELOVL2, ELP1, ELP4, EMD, EMSY, ENO1, ENSA, EP400, EPB41, EPB41L2, EPB41L3, EPPK1, EPRS1, ERCC4, ERH, ERICH1, ERLIN2, ESCO2, ESF1, ESRRA, ESS2, ESYT1, ESYT2, ETF1, ETFA, EXOC4, EXOSC1, EXOSC10, EXOSC2, EXOSC3, EXOSC4, EXOSC6, EXOSC7, EXOSC8, EXOSC9, FABP5, FAF2, FAM120A, FAM50A, FANCI, FAR1, FARSA, FASN, FBL, FBRS, FEN1, FIP1L1, FLI1, FLOT1, FLYWCH2, FNBP4, FOXC1, FOXK1, FOXK2, FRYL, FTO, FTSJ3, FUBP1, FUBP3, FUS, G3BP1, GAK, GANAB, GAPDH, GARRE1, GART, GATAD2A, GATAD2B, GCLM, GCN1, GEMIN4, GEMIN5, GFPT1, GIGYF2, GLUD1, GLYR1, GNAS, GNL1, GNL2, GNL3, GPALPP1, GPATCH1, GPATCH4, GPATCH8, GPKOW, GRSF1, GRWD1, GSE1, GSK3A, GTF2A1, GTF2A2, GTF2E1, GTF2E2, GTF2F1, GTF2F2, GTF2I, GTF3C1, GTF3C2, GTF3C3, GTF3C4, GTF3C5, GTPBP1, GTPBP4, GTSE1, H1-0, H1-3, H2AC19, H2AC8, H2AX, H2BC13, H2BC26, H3-3A, H3C7, H4C11, HACD3, HACL2, HASPIN, HAT1, HCFC1, HDAC1, HDAC2, HDGFL2, HDLBP, HEATR1, HELLS, HEXIM1, HIRA, HIVEP1, HLCS, HM13, HMG20A, HMGA1, HMGB1, HMGN2, HMGXB4, HNRNPA1L2, HNRNPDL, HNRNPF, HNRNPH3, HNRNPUL1, HNRNPUL2, HOXC13, HP1BP3, HSD17B10, HSD17B12, HSDL2, HSP90B1, HSPA4, HSPB1, HTATSF1, HTT, HUWE1, HYOU1, IARS1, ICE1, IDH3B, IDI1, IFIT5, IGBP1, IGF2BP2, IGF2BP3, IGLL5, IK, IMMT, IMPA2, INA, INCENP, INTS1, INTS12, INTS3, INTS7, IPO11, IPO4, IPO5, IPO7, IPO9, IQGAP1, IRAK1, IRS4, ISY1, ITPR2, ITPR3, IWS1, JAKMIP3, JMJD1C, JPT2, JUP, KAT7, KBTBD7, KDM1A, KDM2B, KDM3B, KHDRBS1, KHSRP, KIAA1143, KIF18B, KIF1A, KIF1C, KIF20B, KIF22, KIF23, KIF2A, KIF4A, KIF5B, KIFBP, KIFC1, KMT2A, KMT2B, KMT2D, KNL1, KNOP1, KPNA1, KPNA2, KPNA3, KPNA4, KPNA6, KPNB1, KPRP, KRI1, KRR1, L3MBTL2, L3MBTL3, LAMA2, LAMA3, LARP1, LARP7, LARS1, LAS1L, LBR, LDHA, LDHB, LEMD3, LENG8, LEO1, LGALS3BP, LGALS7B, LIG3, LIMA1, LIN54, LIN9, LMNA, LMNB1, LMNB2, LONP1, LPCAT1, LRRC40, LRRC41, LRTM3, LRWD1, LSM12, LSM2, LSM3, LSM4, LSM8, LTN1, LUC7L2, LUC7L3, LYAR, LYPLA2, LYZ, MACROH2A1, MAGED2, MAGI1, MAK16, MALT1, MAP1B, MAP2K2, MAP2K3, MAP4, MAP4K4, MAP7D3, MAPRE2, MASTL, MAT2A, MATR3, MBD2, MBD3, MCCC1, MCCC2, MCM10, MCM2, MCM3, MCM3AP, MCM4, MCM5, MCM6, MCM7, MCU, MDC1, MDN1, MECP2, MED1, MED12, MED14, MED24, MELK, MEPCE, MFAP1, MGA, MINK1, MKI67, MLF2, MLH1, MLLT1, MLLT6, MMS19, MNX1, MON2, MORC2, MORC3, MOV10, MPC2, MPHOSPH10, MPHOSPH8, MPV17, MRE11, MRI1, MRPL16, MRPL47, MRPS21, MRPS27, MRPS35, MRPS5, MRTFB, MRTO4, MSANTD2, MSH2, MSH3, MSH6, MTA1, MTA2, MTHFD1, MTHFD1L, MTO1, MTPAP, MTREX, MUCL1, MUS81, MYBBP1A, MYBL2, MYH4, MYL1, MYO19, MYO1B, MYO1D, MYO6, MYSM1, NACA, NACC1, NAMPT, NAP1L1, NASP, NAT10, NBEA, NBN, NCAPG, NCAPH, NCBP1, NCBP2, NCBP3, NCCRP1, NCLN, NCOA2, NCOA5, NCOA6, NCOR1, NCOR2, NDUFA10, NDUFA6, NDUFA9, NDUFS1, NEDD8-MDP1, NELFA, NELFB, NELFE, NFIA, NFIC, NFRKB, NHP2, NIFK, NIPBL, NKAP, NKRF, NMD3, NME2, NOC2L, NOC3L, NOC4L, NOL10, NOL11, NOL6, NOL7, NOL8, NOL9, NOLC1, NOM1, NOP14, NOP2, NOP53, NOP56, NOP58, NOPCHAP1, NPEPPS, NPHS1, NPM3, NR2C2, NSA2, NSD1, NSD2, NSD3, NSFL1C, NSRP1, NSUN2, NT5DC2, NUB1, NUBP2, NUCKS1, NUDC, NUDT21, NUDT5, NUFIP2, NUMA1, NUP107, NUP133, NUP153, NUP155, NUP160, NUP188, NUP205, NUP214, NUP50, NUP85, NUP93, NUP98, NUSAP1, NVL, NXF1, OBSCN, OFD1, OGA, OGT, OPA1, ORC2, OSBPL8, P4HA1, PA2G4, PAF1, PAICS, PALB2, PAPOLA, PARN, PAXBP1, PAXIP1, PBRM1, PC, PCBP1, PCBP2, PCCA, PCCB, PCF11, PCGF6, PCID2, PCM1, PCMT1, PCNA, PCNP, PCYT1A, PDAP1, PDCD11, PDCD4, PDCD5, PDCD6, PDCD6IP, PDIA6, PDS5A, PDS5B, PES1, PFKL, PFKP, PGAM1, PGAM5, PGRMC2, PHACTR2, PHAX, PHB1, PHB2, PHC3, PHF10, PHF14, PHF2, PHF21A, PHF3, PHF6, PHF8, PHGDH, PHIP, PHRF1, PI4KA, PIAS1, PIAS2, PIGS, PIGU, PINX1, PITX1, PKM, PKN2, PKP1, PKP2, PLEC, PLK1, PLRG1, PML, PMS1, PNISR, PNN, PNO1, POGZ, POLA1, POLA2, POLD1, POLD2, POLD3, POLDIP3, POLR1A, POLR1C, POLR2A, POLR2B, POLR2C, POLR2E, POLR3A, POLRMT, POM121C, POP1, PPA1, PPAN-P2RY11, PPHLN1, PPIA, PPIE, PPIH, PPIL1, PPIL2, PPIL3, PPIL4, PPM1F, PPM1G, PPP1CA, PPP1CC, PPP1R10, PPP1R2, PPP2R2A, PPP4C, PPP4R2, PPP4R3A, PPP6C, PQBP1, PRCC, PRDX2, PRDX3, PRDX6, PREX1, PRH1, PRIM1, PRKAG1, PRKDC, PRMT1, PRP4K, PRPF19, PRPF3, PRPF38A, PRPF4, PRPF40A, PRPF6, PRPS2, PRRC2A, PSIP1, PSMA2, PSMA7, PSMC1, PSMC2, PSMC3, PSMC4, PSMC5, PSMC6, PSMD14, PSMD2, PSMD3, PSMD4, PSMD6, PSME3, PSME3IP1, PSME4, PSPC1, PTBP1, PTGR3, PTMA, PUF60, PURA, PUS7, PWP2, PYCR3, PYGB, PYGL, PYM1, QSER1, RAB1B, RAB21, RAB5A, RAB5C, RAB6A, RAB9A, RABEP1, RABL6, RACGAP1, RACK1, RAD18, RAD21, RAD50, RAD51B, RAD51C, RAE1, RAI1, RALY, RAN, RANBP1, RANBP2, RANBP3, RANGAP1, RARS1, RAVER1, RB1, RBBP4, RBBP5, RBBP6, RBBP7, RBFOX2, RBM11, RBM14, RBM15, RBM17, RBM20, RBM22, RBM25, RBM26, RBM27, RBM28, RBM33, RBM34, RBM39, RBM5, RBM6, RBM7, RBMX, RCC2, RCL1, RCOR3, REV3L, REXO4, RFC1, RFC2, RFC3, RFX1, RHEB, RIF1, RLF, RNF113A, RNF169, RNF170, RNF2, RNF20, RNPS1, RO60, RPA1, RPA2, RPA3, RPAP3, RPF2, RPL14, RPL18A, RPL22, RPL24, RPL26, RPL27A, RPL28, RPL29, RPL32, RPL34, RPL35A, RPL36A, RPL36AL, RPL37, RPL37A, RPL7L1, RPN1, RPN2, RPP30, RPP40, RPRD1B, RPRD2, RPS10-NUDT3, RPS12, RPS13, RPS15, RPS23, RPS24, RPS27, RPS27A, RPS27L, RPS29, RPS6KA2, RPS7, RPSA, RPTOR, RRBP1, RREB1, RRP12, RRP15, RRP1B, RRP9, RRS1, RSBN1, RSF1, RSL1D1, RSRC1, RSRC2, RTCA, RTCB, RTF1, RTN4, RTRAF, RUVBL1, S100A11, S100A7, S100A8, S100A9, SAE1, SAFB, SAFB2, SALL1, SALL2, SAMHD1, SAP130, SAP18, SAP30BP, SARNP, SART1, SART3, SATB1, SATB2, SBNO1, SBSN, SCAF1, SCAF11, SCAF4, SCFD1, SCML2, SCN8A, SDAD1, SDE2, SEC16A, SEC24A, SEC24C, SEC61A1, SEC63, SEMA3G, SEMA4F, SENP3, SENP6, SERBP1, SERPINB12, SERPINB3, SERPINH1, SET, SETD1A, SETD2, SF1, SF3A1, SF3A2, SF3A3, SF3B2, SF3B4, SF3B5, SF3B6, SFN, SFSWAP, SFXN1, SGF29, SGO2, SHROOM3, SIN3A, SIN3B, SKIC2, SKIC8, SKP1, SLC16A1, SLC19A1, SLC1A5, SLC25A1, SLC25A10, SLC25A11, SLC25A13, SLC25A22, SLC25A3, SLC25A4, SLC4A1AP, SLU7, SLX4IP, SLX9, SMARCA1, SMARCA2, SMARCA4, SMARCA5, SMARCAD1, SMARCB1, SMARCC1, SMARCC2, SMARCD1, SMARCD2, SMARCE1, SMC1A, SMC2, SMC3, SMC4, SMCHD1, SMN2, SMNDC1, SMR3B, SND1, SNRNP200, SNRNP40, SNRPA, SNRPA1, SNRPB2, SNRPC, SNRPD2, SNRPE, SNRPF, SNRPG, SNU13, SNW1, SNX2, SON, SPAG9, SPC24, SPDL1, SPEN, SRCAP, SREK1, SRFBP1, SRP14, SRP68, SRP9, SRPK1, SRPK2, SRPRA, SRPRB, SRRM1, SRRM2, SRRT, SRSF1, SRSF10, SRSF11, SRSF2, SRSF3, SRSF4, SRSF5, SRSF6, SRSF7, SRSF9, SSB, SSR3, SSR4, SSRP1, STAG2, STAT1, STAT3, STAU1, STEEP1, STMN1, STOML2, STRAP, STRIP1, STT3A, SUB1, SUCLA2, SUDS3, SUGP1, SUGP2, SULT1A1, SUMO3, SUN1, SUPT16H, SUPT3H, SUPT5H, SUPT6H, SUPT7L, SURF4, SURF6, SUZ12, SYCP1, SYMPK, SYNE1, TADA1, TADA3, TAF1, TAF10, TAF15, TAF3, TAF4, TAF5L, TAF6, TAF6L, TAF7, TAF9, TAF9B, TAGLN2, TARDBP, TASOR, TASOR2, TBL1XR1, TBL3, TBPL1, TCERG1, TCF20, TCOF1, TCP1, TECR, TELO2, TENT2, TET1, TEX10, TFAP2A, TFDP1, TFIP11, TGM3, THOC2, THOC3, TIMELESS, TIMM23B, TIMM44, TIMM50, TIPRL, TK1, TKT, TLE3, TLN1, TM9SF3, TMED10, TMED5, TMEM165, TMEM263, TMEM33, TMPO, TMTC3, TNPO3, TOE1, TOMM22, TOP1, TOP2A, TOP2B, TOR1AIP2, TOX4, TP53, TP53BP1, TPGS1, TPI1, TPM1, TPM3, TPR, TPX2, TRA2A, TRA2B, TRAP1, TREX2, TRIM24, TRIM25, TRIM33, TRIO, TRIP12, TRIP13, TRIR, TRMT10C, TRMT1L, TRMT5, TRMT6, TRPS1, TSFM, TSHZ3, TSNAX, TTC27, TTC28, TTI1, TUBG1, TUBGCP2, TUFM, TXNL1, U2AF1, U2AF2, U2SURP, UBAP2L, UBE2N, UBE2O, UBLCP1, UBN2, UBR4, UBR5, UBTF, UIMC1, UNC45A, UQCRC2, UQCRFS1, URB1, USP15, USP19, USP36, USP48, USP7, USP9X, UTP14A, UTP15, UTP18, UTP20, UTP3, UTP4, UTP6, VARS1, VCP, VCPIP1, VDAC1, VDAC2, VDAC3, VEZF1, VIRMA, VMP1, VPS13C, VPS51, VPS52, VRK1, VRK2, VWA8, WAC, WAPL, WARS1, WBP11, WDHD1, WDR12, WDR18, WDR3, WDR33, WDR36, WDR43, WDR46, WDR5, WDR70, WDR75, WDR76, WDR82, WDR83, WIPI2, WIZ, WRN, WRNIP1, WWOX, XAB2, XDH, XIAP, XIRP2, XPC, XPO1, XPO5, XPOT, XRN2, YARS1, YARS2, YBX1, YBX3, YEATS2, YEATS4, YJU2, YLPM1, YTHDC1, YTHDC2, YTHDF1, YWHAB, YWHAE, YWHAZ, YY1, ZBBX, ZBTB10, ZBTB21, ZBTB33, ZBTB35, ZBTB9, ZC3H11A, ZC3H14, ZC3H18, ZC3H4, ZC3HAV1, ZC3HC1, ZCCHC8, ZDBF2, ZEB1, ZEB2, ZFC3H1, ZFP82, ZFP91, ZFR, ZG16B, ZHX3, ZKSCAN4, ZMAT2, ZMYM1, ZMYM2, ZMYM3, ZMYM4, ZMYND8, ZNF106, ZNF146, ZNF148, ZNF174, ZNF24, ZNF280C, ZNF281, ZNF292, ZNF318, ZNF326, ZNF362, ZNF384, ZNF451, ZNF462, ZNF512, ZNF512B, ZNF516, ZNF536, ZNF592, ZNF608, ZNF609, ZNF622, ZNF629, ZNF638, ZNF644, ZNF687, ZNF711, ZNF830, ZRANB2, ZSCAN2, ZSCAN21
